Paper: PMC10011303
Gene lists read by software from the paper's tables and supplementary files (Rummagene). Names were converted to human gene symbols, whatever the organism studied; row order is not kept.

Column: 604_2023_Article_5712.nxml--Gene_code
Caption: Transcriptomic analysis allowed the evaluation of more than **2**  Altered transcripts found in HepG2 cells exposed to 10 µg/mL of Ag@MSNs-Tf for 72 hGCKRFAM173BATP7ACSEGADD45GIP1CBSASNSDNAJC30ACACAGLS2RPIAALDOCSLC2A10PGK1SLC2A5ALDOBTAZPFKFB3SLC2A14PFKFB4SLC2A3G6PC
Genes (20): ATP7A ACACA PFKFB3 ALDOB GLS2 DNAJC30 SLC2A3 ASNS SLC2A10 PGK1 G6PC1 ALDOC PFKFB4 CBS ATPSCKMT RPIA GADD45GIP1 SLC2A5 SLC2A14 GCKR
